Paper: PMC12704276
Gene lists read by software from the paper's tables and supplementary files (Rummagene). Names were converted to human gene symbols, whatever the organism studied; row order is not kept.

Column: mmc1.pdf-1-Unnamed_6; mmc2.pdf-13-Unnamed_6
Genes (7): TSHZ1, FBN2, UGT8, GCA, GGCT, AGA, PAM
